Gene lists read by software from the paper's tables and supplementary files (Rummagene). Names were converted to human gene symbols, whatever the organism studied; row order is not kept.

Genes (414): MACROH2A2, DNAJC11, CLEC4G, CHPF2, USP13, LMAN2, ACSL3, ERLEC1, C1orf50, DDX1, ZC3H18, POLA2, MOV10, AKAP9, MKRN2, LCP1, NAE1, PRKAR2A, RNF41, PDZD11, EIF4H, PPIH, GPAA1, RCAN3, ANO6, NUP58, COL6A1, POGLUT3, NDUFAF2, RYBP, ZCRB1, NDUFA10, MTCH1, FKBP10, HSBP1, SLC30A9, MIPOL1, LARP4B, MPHOSPH10, JAKMIP1, PPIB, SMOC1, NPHP3, GORASP1, TMPRSS11A, HS6ST2, FBLN5, PTGES2, SEPSECS, FASTKD5, MAT2B, LARP7, PPT1, NUP214, CHMP2B, POLA1, SLC46A3, TIMM29, FAR2, ALG5, NOMO3, NMB, REEP5, CEP68, INHBE, BCS1L, NIN, N4BP2L2, CSNK2A2, CSDE1, DNAJC19, GGCX, MRPS25, CANX, DCAKD, MTARC1, TRMT1, TPSB2, CNTRL, NDUFB9, RAB14, RETREG3, TLE5, MARK3, ABCC1, RBX1, NUP62, FAM162A, CUL2, EIF3F, NOL10, TMEM97, PITRM1, TMEM39B, SLU7, SLC30A6, ACAD9, ELOC, NSD2, RAE1, HEATR3, CSNK2B, ACE2, OCIAD2, FKBP15, USP54, G3BP1, SIRT5, PMPCB, SELENOS, QSOX2, NUP210, RAB1A, ELOB, PTBP2, PSMC6, SCCPDH, XPA, CWC27, RAB5C, PRIM2, RBM28, COQ8B, GLA, NUP88, FBN1, NUP54, SAAL1, CLCC1, PTGS2, PVR, IKBKB, BCL2L2-PABPN1, CYB5B, NUDT2, GNB1, TUBGCP3, CASP6, TBCB, GIGYF2, SIGMAR1, CEP250, ATP6V1G1, THTPA, NEK9, ADAMTS1, TARS2, CCHCR1, EEF1A1, PALS1, MFGE8, LAS1L, EXOSC3, BAG5, EIF4B, NDFIP2, DPY19L1, PUSL1, COPA, G3BP2, POGLUT2, BAP1, HOOK1, TM2D3, NARS2, NCOA5, AKAP8L, IMPDH2, SLC27A2, PFDN5, CEP350, EIF4E2, SRP19, AATF, TIMM10, SBNO1, ARL4D, TBKBP1, SRP54, ALB, RIPK1, DPH5, PLAT, BRD4, ERMP1, DEDD2, RALA, PRKACA, TOMM70, SNIP1, TUBGCP2, SGTA, ZDHHC5, DCTPP1, EMC1, MKRN3, ADISSP, PSMD8, NAT14, CCDC86, NGDN, MARK1, RSRP1, ATP6V1A, ISLR, YWHAE, TSLIG3A, RAB10, STC2, PRKAR2B, ERGIC1, ETFA, RTN4, ZYG11B, FAHD1, F2RL1, TBCA, HS2ST1, HOXC6, FKBP1B, PCSK6, TYSND1, OS9, TIMM9, ARF6, PPIA, EXOSC5, UPF1, GOLGA2, SERPING1, SIL1, TERF1, ITGAL, FKBP7, TLE3, TAPT1, MYCBP2, FYCO1, GOLGB1, ATE1, GDF15, LARP1, SRP72, CENPF, SCARB1, AP3B1, EZR, EDEM3, BCL2L2, POLD1, TMED5, FOXRED2, CYB5R3, COLGALT1, RAP1GDS1, TLE1, TCF12, CHPF, NHERF1, FBXL12, MRPS27, BCKDK, PLP1, RHOA, PLEKHF2, UBXN8, PLEKHA5, TOR1A, NINL, SDF2, ZNF318, ECSIT, SLC25A21, UBAP2L, ABHD17A, POR, PLP2, RAB2A, COMT, RAB7A, PABPC4, ALG8, PABPC1, CEP112, DDX21, UGGT2, RDX, DPP4, REEP6, SUN2, BCL2, GNG5, MIB1, MIF4GD, AAR2, ZNF410, AP2A2, MOGS, PLOD2, SCAP, NLRX1, GOLGA3, AKAP8, POLR2B, EXOSC8, WFS1, DCTN2, ERO1B, RNF128, CDK5RAP2, PCNT, FKBP1A, FBN2, STOM, HDAC2, ATP13A3, TRIM59, NEU1, SMAD3, MRPS5, PPIL3, PRIM1, NUTF2, GRIPAP1, NDUFAF1, CHMP2A, MDN1, ERC1, FAM8A1, UBAP2, PLEKHO1, TIMM8B, MRPS2, NPTX1, PIGS, ALG11, GGH, CHEK2, VPS39, PIGO, ATP5MG, GCC1, AASS, DNMT1, MEPCE, PLD3, GHITM, MAP7D1, ARL6IP6, IL17RA, INTS4, ERP44, PMPCA, RRP9, TBK1, HECTD1, TIMM10B, DDX10, ATP1B1, BCL2L1, CAMLG, BRD2, SLC30A7, RPL36, ITGB1, NPC2, SNAP47, GCC2, GFER, PKP2, NGLY1, POFUT1, VPS11, ACADM, RBM41, LOX, AP2M1, CAV1, BZW2, CEP135, TPSAB1, ADAM9, EPRS1, CRTC3, IDE, EXOSC2, SPART, CEP43, ATP6AP1, ZC3H7A, NUP98, ENO1, RAB18, RAB8A, HMOX1, ZNF503, GOLGA7, GTF2F2, YIF1A, MNAT1, MARK2, AGPS, CIT, PPIG, CLIP4, STOML2, PDE4DIP, SLC44A2, BCL2A1, DCAF7, WASHC4, GRPEL1, HYOU1, TOR1AIP1
Column: mmc2.xlsx-C-Ensembl_gene_ID; mmc2.xlsx-K-Ensembl_gene_ID
Caption: evolution, selection has led to the fixation of gene variants encoding virus-interacting proteins (VIPs) (**Data S1**)  Data S1. VIPs used in the analysis, related to STAR Methods and Figures 1–6Provided as a separate supplemental Data file. This excel file provides the Ensembl gene IDs of the VIPs used in the analysis. A) All VIPs tab: all the 5,291 VIPs annotated to date. B) RNA VIPs tab: all the 3,952 VIPs annotated to date. C) CoV-VIPs tab: all the 424 CoV-VIPs annotated to date, with HGNC symbols. D) SARS-CoV-2 VIPs tab: all the 332 SARS-CoV-2 VIPs annotated to date, with their HGNC symbols. E) GO term enrichments tab: GO terms enriched among CoV-VIPs. F) GO terms with 900 gens peak tab: GO terms with selection peaks 900 generations ago, as in Figure 2. G) CoV-VIPs in nSL top 200 tab: CoV-VIPs among the top 200 genes with the strongest nSL signals. H) 42 selected CoV-VIPs tab: the 42 CoV-VIPs with selection starting around 900 generations ago. I) Selected alleles frequencies tab: frequencies of the putative selected alleles in Africa, East Asia and Europe. J) Interactions validations results tab: quantitative results of the interactions validation assays. K) CoV-VIPs effects tab: all CoV-VIPs with published effects. The Pubmed IDs of the papers reporting effects, the corresponding viruses, the altered viral function, and the antiviral or proviral effects are reported in a consistent order in their respective columns, and separated by commas when multiple viruses have antiviral or proviral effects. L) Peak-VIPs effects tab: Same as CoV-VIPs effects tab, but for peak VIPs only. M) Drugs tab: supplemental table for the drug targets analysis

Genes (419): PDZD11, ACADM, TBK1, OCIAD2, EZR, FAM8A1, MDN1, SLC46A3, FASTKD5, RAB1A, SIGMAR1, HS6ST2, PMPCB, QSOX2, DDAH2, NIN, RNF128, BAP1, ABHD17A, AP2A2, TAPT1, PRKAR2B, BRD2, MKRN3, ENO1, SLC44A2, MIB1, POLR2B, EPRS1, UBXN8, ERC1, ISLR, GFER, EEF1A1, ADAMTS1, FKBP7, PLD3, NOL10, F2RL1, ETFA, UBAP2L, CASP6, GLA, PCSK6, ZCRB1, MIF4GD, FKBP1A, RAB8A, HSBP1, NUP98, PTGES2, NARS2, NUP210, PRIM2, ELOB, AP3B1, PPIB, SIL1, CEP250, EIF3F, DCTN2, SNIP1, GRIPAP1, TBCA, TOR1AIP1, TSLIG3A, SNAP47, PSMD8, PRRC2B, RAB7A, ACSL3, PPIL3, PLP1, PALS1, IL17RA, TMED5, SIRT5, USP13, CLIP4, COMT, ERO1B, NHERF1, MRPS5, MNAT1, AKAP8, NUTF2, AATF, GCC1, NINL, THTPA, AGPS, TIMM10B, DEDD2, PVR, ATP13A3, SLC30A6, RAB5C, PLAT, MACROH2A2, EXOSC8, MOGS, RYBP, PITRM1, ZNF503, CSNK2B, YWHAE, TPSB2, TMEM97, CYB5R3, NDUFB9, DNAJC19, GOLGA7, CEP112, SMOC1, STOML2, TM2D3, DCTPP1, ALG11, DNAJC11, AKAP8L, UGGT2, TIMM10, FAHD1, BZW2, TIMM29, RAB10, HMOX1, PPIA, MRPS27, ATE1, PLEKHO1, CNTRL, ITGAL, ARL6IP6, SCCPDH, TIMM9, WFS1, AP2M1, DPP4, FKBP10, PDE4DIP, CCHCR1, PPIG, RBM28, NUP58, INHBE, POFUT1, ADAM9, HS2ST1, NDUFAF2, AIF1, FBXL12, COL6A1, ATP6AP1, GDF15, POGLUT2, HDAC2, CSDE1, CDK5RAP2, ECSIT, REEP5, CENPF, SGTA, CEP68, EMC1, TLE3, RAE1, LARP7, PUSL1, AASS, SCARB1, WASHC4, STOM, AAR2, C1orf50, CLCC1, IMPDH2, TBKBP1, ARF6, EIF4E2, GNG5, BCL2L2, NEK9, CRTC3, RSRP1, SDF2, GORASP1, NMB, DCAF7, POLD1, RBX1, NAT14, FOXRED2, PLEKHF2, CAMLG, CUL2, CHMP2A, PSMC6, BCKDK, CAV1, AKAP9, DDX1, NLRX1, NOMO3, SMAD3, RTN4, PCNT, ZNF318, SEPSECS, POR, VPS11, NAE1, DCAKD, FBN1, NPC2, ZC3H18, GNB1, ERLEC1, TOR1A, MPHOSPH10, LCP1, OS9, TUBGCP3, ATP5MG, CHEK2, COPA, ALB, MRPS2, REEP6, YIF1A, POLA2, DPY19L1, CLEC4G, NDFIP2, RBM41, MIPOL1, RAB18, LAS1L, PLEKHA5, POLA1, COQ8B, NDUFAF1, DDX10, UBAP2, ACAD9, SLU7, XPA, IKBKB, FBLN5, FKBP1B, ARL4D, PLOD2, BCL2, RPL36, ZNF410, STC2, MEPCE, TPSAB1, NUP54, POGLUT3, ADISSP, NUP214, TLE1, EIF4B, PKP2, CYB5B, MARK1, INTS4, RCAN3, GCC2, NSD2, MOV10, PABPC1, BRD4, VPS39, EXOSC2, NUP62, ALG5, NPTX1, FBN2, GRPEL1, ATP1B1, UPF1, MARK3, TRMT1, SPART, PIGS, MTCH1, GHITM, RDX, CCDC86, ZDHHC5, FKBP15, GOLGB1, BCL2A1, CWC27, IDE, NPHP3, HYOU1, LOX, HOXC6, ZYG11B, PRKAR2A, TBCB, GOLGA2, RAB2A, ABCC1, ZC3H7A, GGH, NDUFA10, GTF2F2, NUP88, CANX, SBNO1, GOLGA3, MFGE8, EXOSC3, NUDT2, TMEM39B, JAKMIP1, SERPING1, BAG5, SRP19, RHOA, GGCX, CHPF, SLC30A9, HEATR3, PRKACA, PMPCA, BCS1L, PIGO, CISD3, TCF12, LARP1, RIPK1, TERF1, CHPF2, CEP135, RALA, MYCBP2, CIT, NGDN, DDX21, PRIM1, BAG6, EIF4H, MAT2B, SRP72, DPH5, RETREG3, MARK2, TUBGCP2, RAP1GDS1, RAB14, SELENOS, SUN2, HOOK1, NEU1, PPT1, G3BP2, ANO6, PFDN5, CEP350, BCL2L1, SAAL1, GPAA1, BCL2L2-PABPN1, ACE2, TIMM8B, G3BP1, N4BP2L2, SRP54, TOMM70, TARS2, NCOA5, LMAN2, CEP43, MAP7D1, PTBP2, GIGYF2, RRP9, FAM162A, TLE5, SCAP, MKRN2, EXOSC5, SLC30A7, TRIM59, PTGS2, TYSND1, USP54, FAR2, ALG8, COLGALT1, ERGIC1, DNMT1, NGLY1, PPIH, ELOC, FYCO1, EDEM3, TMPRSS11A, MTARC1, HECTD1, SLC25A21, MRPS25, SLC27A2, RNF41, LARP4B, ERMP1, ATP6V1G1, PLP2, PABPC4, CSNK2A2, CHMP2B, ERP44, ATP6V1A, ITGB1
Column: mmc2.xlsx-C-HGNC_symbol; mmc2.xlsx-K-HGNC_symbol

Genes (330): RBX1, SBNO1, GNB1, CYB5B, TLE5, ACSL3, PTBP2, POGLUT2, GLA, FKBP7, SCCPDH, MIPOL1, RDX, ACAD9, TUBGCP2, USP54, WASHC4, NPTX1, ACADM, VPS11, NHERF1, NDUFAF1, EIF4E2, BRD4, PSMD8, NOL10, CLCC1, PABPC1, EIF4H, THTPA, SPART, DNAJC11, FASTKD5, NAT14, OS9, PIGO, ZDHHC5, STOML2, FBN2, RBM28, TMEM97, PLD3, TIMM10B, ECSIT, RAB14, GGCX, PRKACA, AKAP8L, NGLY1, RAE1, REEP6, SDF2, TYSND1, NUP58, SCAP, ZC3H18, GTF2F2, SELENOS, ELOB, PRKAR2B, MFGE8, RBM41, HYOU1, RAP1GDS1, IDE, MARK2, UGGT2, COL6A1, NUP98, ATP1B1, AAR2, STC2, LMAN2, ITGB1, AKAP9, ANO6, AP3B1, SUN2, PMPCA, HECTD1, SMOC1, CLIP4, SRP72, SIL1, MRPS2, TAPT1, ZNF503, STOM, GOLGA3, UPF1, RPL36, INTS4, PDZD11, TM2D3, TBK1, POLA1, HS2ST1, NLRX1, TIMM10, ERO1B, BCS1L, LOX, NUP54, GFER, EMC1, ALG8, CEP68, GORASP1, SLC30A9, REEP5, CEP135, NDUFB9, SLC27A2, PDE4DIP, MAP7D1, GDF15, GCC2, TOR1AIP1, RHOA, GCC1, DDX21, SLU7, GOLGA2, NINL, CENPF, TARS2, DNAJC19, YIF1A, CSDE1, GOLGA7, TRIM59, MRPS25, ALG11, DPH5, FKBP10, PLAT, ERP44, COLGALT1, CHMP2A, COMT, PCNT, PABPC4, NIN, POLA2, TSLIG3A, UBXN8, PPT1, UBAP2L, ATP13A3, SRP54, SIGMAR1, MRPS27, TMED5, TLE1, DPY19L1, NARS2, GHITM, DNMT1, EXOSC8, SLC25A21, SNIP1, RAB2A, SLC30A6, COQ8B, PVR, DDX10, ADAMTS1, ARL6IP6, NUP210, ERMP1, FKBP15, EDEM3, SIRT5, SCARB1, DCTPP1, JAKMIP1, FBN1, AATF, NUTF2, HEATR3, MDN1, IL17RA, TCF12, MEPCE, CHPF, PKP2, CCDC86, FBLN5, GIGYF2, ATP6V1A, INHBE, TIMM9, EXOSC2, ATP6AP1, SEPSECS, PITRM1, C1orf50, PLEKHF2, LARP1, ATE1, CWC27, BCKDK, GPX1, PLOD2, MOGS, LARP7, BAG5, DCAF7, AKAP8, ZNF318, POGLUT3, CSNK2B, HDAC2, CRTC3, PPIL3, CHPF2, RIPK1, RAB8A, SRP19, AP2A2, ABCC1, PRKAR2A, NDFIP2, NSD2, GNG5, TLE3, PUSL1, POR, NPC2, AP2M1, DCAKD, RNF41, F2RL1, GOLGB1, NEK9, NDUFAF2, POFUT1, TMEM39B, ELOC, RAB5C, VPS39, GGH, MTCH1, FBXL12, BRD2, TOR1A, NUP88, ERLEC1, PMPCB, SAAL1, MRPS5, MPHOSPH10, RAB7A, SLC30A7, ZYG11B, CEP250, ETFA, ERGIC1, ALG5, MARK1, EXOSC5, SLC44A2, FYCO1, EXOSC3, MARK3, GRIPAP1, MAT2B, CEP350, PRIM1, HS6ST2, HMOX1, IMPDH2, G3BP2, MYCBP2, TOMM70, MOV10, PLEKHA5, RAB18, ADAM9, ERC1, MIB1, CNTRL, TIMM29, BZW2, RRP9, PTGES2, TUBGCP3, RAB1A, QSOX2, NUP62, RAB10, TBKBP1, USP13, GRPEL1, NGDN, CYB5R3, CUL2, CDK5RAP2, ARF6, PCSK6, FAM162A, CIT, TIMM8B, CEP112, G3BP1, CEP43, HSBP1, NEU1, NUP214, FAR2, ZC3H7A, ATP5MG, CSNK2A2, PIGS, UBAP2, GPAA1, TBCA, HOOK1, LARP4B, FAM8A1, TRMT1, PRIM2, RALA, AASS, WFS1, RETREG3, FOXRED2, AGPS, MTARC1, RTN4
Column: mmc2.xlsx-D-Ensembl_gene_ID

Genes (332): DDX10, CCDC86, TIMM9, SLU7, MRPS27, RIPK1, NOL10, RETREG3, PIGS, GRPEL1, MARK2, AATF, TRMT1, PRKAR2B, TBKBP1, GCC2, RAB7A, RAB1A, INTS4, PIGO, CSDE1, FAM8A1, CEP250, AKAP8, DCTPP1, CLIP4, SRP19, RAB14, FKBP15, GGCX, COLGALT1, PUSL1, NUTF2, SRP54, ACAD9, RAB2A, SIRT5, ATE1, EXOSC8, ZC3H18, DPY19L1, TMEM97, TIMM10B, ELOB, NDFIP2, AP2M1, PVR, C1orf50, GORASP1, DCAF7, RBM28, MIB1, SLC30A9, IL17RA, MDN1, GPAA1, GTF2F2, TBK1, PLAT, ANO6, DDX21, PITRM1, GPX1, NUP62, NLRX1, QSOX2, PRIM1, INHBE, GFER, YIF1A, PTGES2, UPF1, FBN2, GOLGA3, EIF4H, CHPF, POR, POGLUT3, WASHC4, FAM162A, LMAN2, EMC1, SLC30A7, NDUFAF1, HYOU1, ERP44, ADAMTS1, SRP72, HOOK1, NUP54, MOGS, ERMP1, PABPC4, ARL6IP6, MIPOL1, SPART, BRD2, PPIL3, FKBP10, DPH5, NUP210, SLC27A2, MRPS2, TUBGCP2, RNF41, CEP135, MTARC1, SBNO1, SEPSECS, SAAL1, CDK5RAP2, TIMM29, STC2, TOR1A, TM2D3, GIGYF2, CENPF, PRKACA, GNG5, EXOSC5, USP13, MOV10, RBX1, TCF12, SUN2, CEP350, BRD4, NPTX1, ATP6AP1, TIMM10, TLE1, NHERF1, DNAJC19, FBLN5, NDUFAF2, CWC27, NUP214, PRIM2, CYB5R3, ECSIT, ATP13A3, PPT1, PCNT, RAB18, COL6A1, RAB8A, RAP1GDS1, MARK3, EXOSC3, RRP9, MRPS5, ERLEC1, CHPF2, NDUFB9, ERGIC1, GCC1, DNMT1, NINL, FBN1, PMPCB, F2RL1, THTPA, TARS2, TMED5, SMOC1, NUP88, LOX, RTN4, SLC30A6, GNB1, LARP4B, HECTD1, AGPS, TYSND1, CHMP2A, PRRC2B, NGLY1, PSMD8, ACSL3, HEATR3, IDE, PLEKHA5, POFUT1, POLA1, FYCO1, TLE3, RBM41, EDEM3, REEP6, NIN, AP3B1, CUL2, UBXN8, AKAP9, PRKAR2A, GOLGA7, ATP5MG, AKAP8L, FAR2, PCSK6, RAE1, NAT14, SIL1, RDX, ZC3H7A, MARK1, HS6ST2, RHOA, MRPS25, AASS, USP54, FOXRED2, VPS39, ZNF503, PLEKHF2, NARS2, CSNK2B, AAR2, SCARB1, CISD3, SNIP1, MAT2B, GOLGA2, MEPCE, PLOD2, PDZD11, TOMM70, SELENOS, ADAM9, CSNK2A2, ALG11, REEP5, TBCA, COQ8B, STOM, MFGE8, MPHOSPH10, GGH, CRTC3, POGLUT2, G3BP2, NEK9, FASTKD5, PTBP2, SCAP, ALG5, MTCH1, TRIM59, CNTRL, PDE4DIP, ZYG11B, RALA, DCAKD, GLA, CEP68, GHITM, NUP98, MAP7D1, VPS11, NGDN, ATP6V1A, TIMM8B, SIGMAR1, TSLIG3A, OS9, FBXL12, NEU1, CYB5B, EIF4E2, UGGT2, FKBP7, BAG5, NUP58, COMT, GRIPAP1, GDF15, IMPDH2, PKP2, WFS1, SLC25A21, GOLGB1, POLA2, TUBGCP3, MYCBP2, BCKDK, UBAP2L, NPC2, LARP7, TLE5, ZNF318, TAPT1, ALG8, ABCC1, ERC1, CLCC1, CEP43, TMEM39B, BZW2, RAB5C, STOML2, ZDHHC5, PMPCA, RPL36, LARP1, TOR1AIP1, UBAP2, ACADM, NSD2, HDAC2, CIT, HMOX1, BCS1L, ATP1B1, PABPC1, ITGB1, JAKMIP1, PLD3, AP2A2, EXOSC2, ELOC, ERO1B, ARF6, G3BP1, HSBP1, HS2ST1, ETFA, SCCPDH, CEP112, RAB10, DNAJC11, SLC44A2, SDF2
Column: mmc2.xlsx-D-HGNC_symbol

Genes (24): DCAF7, DDAH2, BCL2L1, SLC30A9, CSNK2B, GCC2, NUTF2, NEU1, PRKAR2A, AAR2, ACADM, IMPDH2, RHOA, GPX1, ERC1, CCHCR1, BRD2, PUSL1, CEP112, CEP250, GCC1, PPIB, BAG6, POFUT1
Column: mmc2.xlsx-G-Unnamed_1; mmc2.xlsx-G-Unnamed_2

Genes (42): TIMM10, GPX1, PUSL1, SLU7, QSOX2, MTCH1, AAR2, ENO1, PMPCA, FBN2, ERP44, RAB10, CRTC3, ARL6IP6, PPT1, GORASP1, PRKAR2A, RSRP1, RTN4, NDFIP2, SMAD3, RHOA, GCC1, ERLEC1, RAP1GDS1, IMPDH2, PPIL3, LARP4B, POLR2B, UBAP2, ACADM, HSBP1, RAB8A, FKBP1B, ZDHHC5, ARF6, GCC2, SCCPDH, PPIB, ZC3H18, RBM28, EIF4B
Column: mmc2.xlsx-H-Unnamed_1; mmc2.xlsx-H-Unnamed_2; mmc2.xlsx-I-Unnamed_2; mmc2.xlsx-L-Ensembl_gene_ID; mmc2.xlsx-L-HGNC_symbol

Genes (30): RHOA, NDFIP2, ARL6IP6, ARF6, GCC2, RTN4, SCCPDH, ZC3H18, PRKAR2A, IMPDH2, RAB10, QSOX2, HSBP1, PMPCA, GPX1, TIMM10, ACADM, SLU7, ERP44, PPT1, RAP1GDS1, PUSL1, CRTC3, GCC1, GORASP1, MTCH1, PPIL3, LARP4B, RBM28, ZDHHC5
Column: mmc2.xlsx-J-Unnamed_3

Genes (15): PPIL3, PPT1, AAR2, IMPDH2, GPX1, FKBP1B, PPIB, QSOX2, RTN4, RHOA, ARF6, FBN2, ERP44, ACADM, SMAD3
Column: mmc2.xlsx-M-Unnamed_3

Paper: PMC8223470
